Gene lists read by software from the paper's tables and supplementary files (Rummagene). Names were converted to human gene symbols, whatever the organism studied; row order is not kept.

Genes (7): AHCY ATP5F1B ATP5PO BHMT GMFB MTHFD1 PC
Column: zjw2901.nxml--Symbol
Caption: protein expression compared with the livers of AdLib/AdLib offspring (p < 0.05, Fig. 1). **Table II**  Comparison of protein expression in liver of rat offspring by proteomicsATP5BGMFBBHMT1PCAHCYMTHFD1ATP5O

Paper: PMC4638034
